Paper: PMC6240078
Gene lists read by software from the paper's tables and supplementary files (Rummagene). Names were converted to human gene symbols, whatever the organism studied; row order is not kept.

Column: 41419_2018_1201_MOESM2_ESM.xlsx-Sheet1-Gene_names
Caption: log10 transformed gene LFQ intensity. Protein analyzed by mass spectrometric was listed in Table **S2**  Table S2
Genes (491): ABCD3, ABCF1, ACAP2, ACBD6, ACP1, ACTBL2, ACYP2, AGL, AHNAK, ALB, ALYREF, ANTXR1, APEX1, API5, ARF6, ARGLU1, ARL6IP4, ATP5F1A, ATP5F1C, ATP5IF1, ATP5MK, ATP5PO, BANF1, BASP1, BCLAF1, BTF3, C11orf98, C19orf33, C19orf53, C19orf84, C1QA, C1QB, C1QBP, C1orf35, C3, CAPRIN1, CAPZA1, CAPZB, CAVIN1, CBLN1, CCAR1, CCDC124, CCDC137, CCDC59, CCDC9B, CCNL1, CCT2, CCT3, CCT4, CCT5, CCT6A, CCT7, CCT8, CDK12, CEBPB, CEBPZ, CHCHD1, CHERP, CHTOP, CIRBP, CIRSR, CKAP4, CLNS1A, CMAS, CNOT12, COA6, COPRS, CORO1C, CP, CPSF6, CPSF7, CSRP1, CTTN, CWC25, CYCS, DCD, DDX17, DDX21, DDX27, DDX46, DDX47, DDX49, DDX5, DEK, DHX15, DHX36, DHX38, DHX9, DKC1, DPM1, DRG1, DUSP12, E2F7, EBNA1BP2, EDF1, EEF1B2, EEF1D, EEF1G, EIF2S2, EIF3A, EIF3B, EIF3D, EIF3E, EIF3F, EIF3G, EIF3H, EIF3I, EIF3K, EIF3L, EIF4B, EIF4H, EIF5B, ELOA, EMD, ENO1, ERH, ESF1, EWSR1, EXOSC10, FAM120A, FAM32A, FASN, FAU, FBL, FGFBP1, FIP1L1, FKBP3, FLNA, FMR1, FSAF1, FTSJ3, FUS, G3BP1, G3BP2, GADD45GIP1, GAPDH, GLS2, GNL2, GTF2H1, GTF2I, GTPBP4, H1-5, H3-7, H4C1, HBA1, HMGA1, HMGB1, HMGB2, HMGB3, HMGN1, HMGN2, HNRNPA0, HNRNPA2B1, HNRNPA3, HNRNPCL1, HNRNPD, HNRNPF, HNRNPK, HNRNPM, HNRNPR, HNRNPU, HSP90AA1, HSP90AB1, HSP90B1, HSPA4, HSPA5, HSPA8, HSPA9, HSPD1, HSPH1, HTATSF1, IBA57, IMPDH2, IPO8, IQGAP1, IVNS1ABP, JAK1, KHDRBS1, KRAS, KRCC1, KRT1, KRT18, LAMB3, LAMC2, LLPH, LMNA, LMNB1, LRRC59, LSG1, LSM14A, LSM14B, LSM4, LUC7L, LUC7L3, LYAR, MACF1, MAP7, MAP7D3, MARCKS, MARK2, MFAP1, MGP, MORF4L1, MORF4L2, MPLKIP, MRPL14, MRPL33, MRPL34, MRPL57, MRPS12, MRPS18B, MRPS21, MRPS26, MRPS31, MRPS5, MRPS6, MRRF, MTA2, MTDH, MYBBP1A, MYCBP, MYH10, MYH14, MYH9, MYL6, MYO1B, MYO1C, NACA, NAT10, NCBP3, NDUFS5, NELFE, NMT1, NOB1, NOD2, NOL10, NOL7, NOLC1, NONO, NOP14, NOP2, NOP58, NPM1, NSA2, NT5C2, NUCLEOLIN, NUDT21, NUSAP1, OAT, OTUD4, P4HB, PAG1, PARP1, PCBP1, PCDH9, PCNA, PDAP1, PDIA3, PDIA6, PFKFB2, PFKFB3, PHACTR4, PHB1, PHB2, PHF3, PHF6, PHF8, PIN4, PKM, PNO1, POLDIP3, POLR1D, POLR1F, POP1, PPHLN1, PPIA, PPIB, PPIG, PPIL4, PPM1A, PPM1B, PRDX1, PRKDC, PRKRA, PRMT5, PRP4K, PRPF31, PRPF38A, PRPF38B, PRPF40A, PRPF6, PRPF8, PRRC2A, PSIP1, PSMC2, PSMC4, PSMC5, PSMD2, PSMD4, PSMD7, PSRC1, PTBP1, PUF60, QPCTL, RAB34, RAN, RBBP6, RBIS, RBM10, RBM14, RBM15, RBM17, RBM25, RBM3, RBM39, RBMX2, RCC2, RCN2, RIOK1, RNPS1, RP9, RPL10, RPL10A, RPL11, RPL12, RPL13, RPL14, RPL15, RPL18, RPL18A, RPL19, RPL21, RPL22, RPL22L1, RPL23, RPL23A, RPL24, RPL27, RPL27A, RPL28, RPL29, RPL3, RPL30, RPL31, RPL32, RPL34, RPL35, RPL35A, RPL36, RPL36AL, RPL37A, RPL38, RPL4, RPL5, RPL6, RPL7, RPL7A, RPL8, RPL9, RPLP2, RPS11, RPS12, RPS13, RPS14, RPS15, RPS15A, RPS17, RPS18, RPS19, RPS2, RPS20, RPS23, RPS24, RPS25, RPS27, RPS28, RPS29, RPS3, RPS3A, RPS4X, RPS5, RPS6, RPS7, RPS8, RPS9, RRP1, RRP1B, RSRC1, RSRC2, SACK1B, SAP30BP, SARNP, SART1, SATB2, SCP2, SDAD1, SERBP1, SERF2, SERPINH1, SF3B1, SF3B3, SFPQ, SKP1, SLC12A7, SLC16A3, SLC25A11, SLC25A3, SLTM, SMNDC1, SNIP1, SNRNP200, SNRNP27, SNRNP70, SNRPA1, SNRPB2, SNRPD1, SNRPD2, SNRPD3, SNRPE, SNW1, SPIN1, SPINDOC, SREK1IP1, SRP14, SRP9, SRRM1, SRRM2, SRSF1, SRSF11, SRSF2, SRSF3, SRSF7, SSB, SSRP1, STK38, STK38L, SUB1, SUN2, SUPT16H, SYNCRIP, TAF15, TAF2, TAGLN2, TCOF1, TCP1, TECR, TFAM, THRAP3, TJP2, TMA16, TMA7, TMEM106B, TMEM214, TMEM63B, TMOD3, TMPO, TOMM34, TOP1, TP53, TPM4, TRIP12, TRIR, TSLIG3A, TUFM, TXN, U2AF1, U2AF2, U2SURP, UBAP2L, USP7, UTP18, VCP, VIM, VRK2, WDR26, WDR33, WDR77, XIRP2, XRCC6, XRN2, YBX1, YBX3, YWHAZ, ZC3H15, ZC3H18, ZCCHC17, ZNF326, ZNF593, ZNF638, ZNF706, ZRANB2

Column: 41419_2018_1201_MOESM2_ESM.xlsx-Sheet2-Gene_names
Caption: log10 transformed gene LFQ intensity. Protein analyzed by mass spectrometric was listed in Table **S2**  Table S2
Genes (117): ABCD3, ACBD6, AGL, APEX1, ARF6, BASP1, BTF3, C19orf84, C1QA, CAPRIN1, CCDC9B, CCT3, CCT7, CCT8, CEBPB, CHCHD1, COA6, CSRP1, DDX17, DDX21, DHX15, DHX9, DPM1, DRG1, DUSP12, EIF2S2, EIF3K, EIF4H, ENO1, FASN, FMR1, GAPDH, GTF2H1, HMGB3, HNRNPCL1, HNRNPR, HSP90AA1, HSPA4, HSPH1, HTATSF1, IBA57, IPO8, KRAS, KRCC1, LMNB1, LSG1, LSM14B, LUC7L, MARCKS, MGP, MORF4L1, MRPL33, MRPS18B, MRPS21, MRRF, NACA, NMT1, OAT, PAG1, PCDH9, PCNA, PFKFB2, PHACTR4, PNO1, PPIA, PRKDC, PRKRA, PRPF6, PRRC2A, PSMC5, PSMD4, PSMD7, PSRC1, RBBP6, RBM14, RPL10A, RPL14, RPL15, RPL18A, RPL22L1, RPL28, RPL3, RPL30, RPL32, RPL34, RPL35A, RPL36, RPL5, RPL7, RPS12, RPS15, SACK1B, SF3B1, SLTM, SNRNP200, SNRPA1, SNRPE, SNW1, SRP14, SRSF7, SSB, SYNCRIP, TAF2, TAGLN2, TCP1, TFAM, TMEM106B, TMEM63B, TOMM34, TP53, TRIR, USP7, XRCC6, YWHAZ, ZC3H15, ZCCHC17, ZNF706

Column: 41419_2018_1201_MOESM2_ESM.xlsx-Sheet3-Gene_names
Caption: log10 transformed gene LFQ intensity. Protein analyzed by mass spectrometric was listed in Table **S2**  Table S2
Genes (103): ABCD3, ACBD6, AGL, APEX1, ARF6, BASP1, BTF3, C19orf84, C1QA, CAPRIN1, CCDC9B, CCT3, CCT7, CCT8, CHCHD1, COA6, CSRP1, DDX17, DDX21, DHX15, DHX9, DRG1, DUSP12, EIF2S2, EIF3K, EIF4H, ENO1, FMR1, GAPDH, HMGB3, HNRNPCL1, HNRNPR, HSP90AA1, HSPA4, HSPH1, HTATSF1, IBA57, IPO8, KRAS, KRCC1, LMNB1, LSG1, LSM14B, LUC7L, MARCKS, MGP, MRPL33, MRPS18B, MRPS21, MRRF, NACA, NMT1, OAT, PAG1, PCNA, PFKFB2, PHACTR4, PNO1, PRKRA, PRPF6, PRRC2A, PSMD4, PSMD7, PSRC1, RBBP6, RBM14, RPL10A, RPL14, RPL15, RPL18A, RPL22L1, RPL28, RPL3, RPL30, RPL32, RPL34, RPL35A, RPL36, RPL5, RPL7, RPS12, RPS15, SF3B1, SLTM, SNRNP200, SNRPA1, SNRPE, SRP14, SRSF7, SSB, SYNCRIP, TAGLN2, TCP1, TFAM, TMEM106B, TOMM34, TP53, TRIR, USP7, YWHAZ, ZC3H15, ZCCHC17, ZNF706
